Paper: PMC11782901
Gene lists read by software from the paper's tables and supplementary files (Rummagene). Names were converted to human gene symbols, whatever the organism studied; row order is not kept.

Column: main.nxml-Table_1-Name; mmc3.xlsx-Supplementary_Table_S2-Supplementary_Table_S2_Genetic_information_of_TGMs_family
Genes (6): EPB42, F13A1, TGM2, TGM3, TGM4, TGM6

Column: mmc3.xlsx-Supplementary_Table_S1-Unnamed_1
Genes (9): EPB42, F13A1, TGM1, TGM2, TGM3, TGM4, TGM5, TGM6, TGM7

Column: mmc3.xlsx-Supplementary_Table_S9-Unnamed_1
Genes (385): AHCTF1, ALX3, ALX4, AR, ARID3A, ARID3B, ATF3, ATF4, ATF6, ATOH1, BACH1, BACH2, BARHL1, BARHL2, BARX1, BATF, BATF3, BBX, BCL11A, BCL11B, BCL6, BHLHA15, BNC2, BSX, CBFB, CDX1, CDX2, CEBPB, CEBPG, CPEB1, CTCF, CUX1, CUX2, DMBX1, DMRT2, DMRTA2, E2F2, E2F3, EBF1, EGR3, EHF, ELF1, ELF2, ELF3, ELF5, ELK3, ELK4, EN1, EN2, EOMES, ERG, ESR1, ESR2, ESRRB, ESRRG, ETS1, ETS2, ETV1, ETV3, ETV4, ETV5, ETV6, ETV7, EVX2, FERD3L, FEV, FLI1, FOS, FOSL2, FOXA1, FOXA2, FOXB1, FOXC2, FOXD1, FOXD2, FOXD3, FOXE1, FOXF1, FOXG1, FOXI1, FOXJ1, FOXJ3, FOXK1, FOXK2, FOXL1, FOXL2, FOXM1, FOXO1, FOXO3, FOXO4, FOXO6, FOXP1, FOXP2, FOXQ1, GABPA, GATA2, GATA3, GATA4, GATA5, GATA6, GBX2, GCM1, GFI1, GFI1B, GLIS1, GMEB1, GMEB2, GRHL1, GRHL2, GSC, GSC2, GSX1, GSX2, HAND1, HAND2, HBP1, HDX, HESX1, HIC1, HLF, HNF1A, HNF4A, HNF4G, HOXA1, HOXA13, HOXB13, HOXB7, HOXC10, HOXC11, HOXC13, HOXD11, HOXD13, HOXD8, HSF2, HSF5, IKZF1, IKZF3, IRF1, IRF2, IRF4, IRF5, IRF7, IRF8, IRF9, IRX1, IRX2, IRX3, IRX6, ISL1, ISL2, ISX, JDP2, JUN, JUND, KLF13, KLF15, KLF4, LBX1, LBX2, LEF1, LHX3, LHX4, LHX5, LHX6, LHX8, LHX9, LMX1A, LMX1B, MAF, MAFA, MAFB, MAFF, MAFG, MAFK, MAX, MAZ, MECOM, MEF2A, MEF2B, MEF2C, MEF2D, MEIS1, MEIS2, MEOX2, MSGN1, MSX1, MSX2, MXI1, MYB, MYC, MYF6, MYNN, MYOG, MYRF, NANOG, NEUROD1, NFAT5, NFATC1, NFATC2, NFATC3, NFE2, NFE2L1, NFE2L2, NFIC, NFIX, NHLH1, NKX2-1, NKX2-2, NKX2-3, NKX2-5, NKX2-8, NKX3-1, NKX3-2, NR1D2, NR1H3, NR1H4, NR1I3, NR2C1, NR2C2, NR2E1, NR2E3, NR2F1, NR2F2, NR2F6, NR3C1, NR4A1, NR4A2, NR5A2, NR6A1, OLIG2, ONECUT1, ONECUT2, ONECUT3, OSR1, OSR2, OTX1, OTX2, PATZ1, PAX3, PAX5, PAX6, PAX7, PBX1, PHOX2B, PITX1, PITX2, PKNOX1, PKNOX2, PLAGL1, POU1F1, POU3F1, POU3F2, POU3F3, POU3F4, POU4F1, POU4F2, POU4F3, POU6F2, PPARA, PPARG, PRDM1, PRDM15, PRDM16, PRDM4, PRDM6, PROX1, PRRX2, PTF1A, RARA, RARB, RARG, RAX, RBPJ, REST, RFX2, RFX3, RFX5, RFX6, RORA, RORB, RUNX1, RUNX2, RUNX3, RXRA, RXRG, SALL3, SATB1, SCRT2, SHOX, SIX4, SMAD2, SMAD3, SMAD7, SOX1, SOX10, SOX11, SOX12, SOX13, SOX14, SOX17, SOX18, SOX2, SOX21, SOX3, SOX30, SOX4, SOX6, SOX7, SOX8, SOX9, SP1, SP2, SP4, SP5, SPDEF, SPI1, SPIC, SREBF1, SRF, STAT1, STAT2, STAT3, STAT4, STAT5A, STAT6, TAL1, TBR1, TBX1, TBX18, TBX20, TBX21, TBX6, TCF12, TCF21, TCF3, TCF7, TCF7L1, TCF7L2, TEAD1, TEAD3, TEAD4, TF, TFAP4, TFCP2L1, TGIF1, TGIF2, THAP12, THRA, THRB, TP53, TP63, TP73, TRERF1, TRPS1, TWIST1, UBP1, UNCX, VDR, VENTX, VSX1, VSX2, WT1, XBP1, YY2, ZBTB17, ZBTB18, ZBTB20, ZBTB24, ZBTB26, ZBTB32, ZBTB49, ZBTB7A, ZEB1, ZIC2, ZIC3, ZNF143, ZNF302, ZNF341, ZNF384, ZNF410, ZNF513, ZNF76, ZNF770, ZNF821, ZZZ3

Column: mmc3.xlsx-Supplementary_Table_S9-Unnamed_4
Genes (386): AR, ARID5B, ARNT2, ASCL1, ASCL2, ATF1, ATF2, ATF3, ATF4, ATF6, ATOH1, BACH1, BARX2, BATF, BATF3, BBX, BCL11A, BCL11B, BCL6, BHLHA15, CEBPA, CEBPB, CEBPD, CEBPG, CREB1, CREB3L1, CREB3L2, CREB5, CTCF, CUX2, DMRT1, DMRTA2, E2F1, E2F2, E2F3, E2F4, E2F6, E2F7, E2F8, EBF1, EBF2, EBF3, EGR1, EHF, ELF1, ELF2, ELF3, ELF5, ELK4, EOMES, ERG, ESR1, ESR2, ESRRB, ESRRG, ETS1, ETS2, ETV1, ETV4, ETV5, ETV6, EVX1, FERD3L, FEV, FEZF1, FLI1, FOS, FOXA1, FOXA2, FOXD2, FOXG1, FOXI1, FOXJ1, FOXJ3, FOXK1, FOXL2, FOXM1, FOXO1, FOXO3, GABPA, GATA3, GCM1, GCM2, GFI1, GFI1B, GLI1, GLI2, GLI3, GLIS1, GLIS2, GLIS3, GSC2, GTF3A, HAND2, HDX, HIC1, HIF1A, HMX1, HMX2, HNF4A, HNF4G, HOXA1, HOXA13, HOXA9, HOXB13, HOXC13, HOXD13, HSF1, HSF2, HSF4, HSF5, IKZF1, IKZF3, INSM1, IRF1, IRF2, IRF4, IRF5, IRF6, IRF7, IRF8, IRF9, IRX2, ISL1, ISL2, JDP2, JUN, JUND, KLF10, KLF11, KLF13, KLF15, KLF3, KLF4, KLF5, KLF6, KLF7, KLF8, KLF9, LCORL, LEF1, LIN28B, MAF, MAFA, MAFB, MAFF, MAFG, MAFK, MAX, MAZ, MEF2A, MEF2C, MEF2D, MEIS1, MEIS2, MESP1, MGA, MITF, MSC, MSGN1, MSX2, MTF1, MXI1, MYB, MYCN, MYF5, MYF6, MYOD1, MYOG, MYRF, NANOG, NEUROD1, NEUROD2, NEUROG2, NFAT5, NFATC1, NFATC2, NFATC3, NFE2, NFE2L1, NFIA, NFIB, NFIC, NFIL3, NFIX, NFKB1, NFYB, NHLH1, NHLH2, NKX2-1, NKX2-2, NKX2-3, NKX2-4, NKX2-5, NKX2-6, NKX2-8, NKX3-1, NKX3-2, NR1D1, NR1D2, NR1H3, NR1H4, NR1I3, NR2C1, NR2C2, NR2E1, NR2F1, NR2F2, NR2F6, NR3C2, NR4A1, NR6A1, OLIG2, OLIG3, ONECUT1, OSR1, OSR2, OTX1, OTX2, PATZ1, PAX5, PAX6, PBX1, PBX3, PGR, PITX1, PITX2, PKNOX1, PKNOX2, PLAG1, PLAGL1, PLAGL2, POU1F1, POU2F1, POU3F1, POU3F2, POU3F3, POU4F3, PPARA, PPARD, PPARG, PRDM1, PRDM15, PRDM16, PRDM4, PRDM5, PRDM6, PRRX2, PTF1A, RARA, RARB, RARG, RBPJ, RBPJL, REL, REST, RFX2, RFX3, RFX4, RFX5, RFX7, RORA, RORB, RREB1, RUNX1, RUNX2, RUNX3, RXRA, RXRG, SALL1, SALL4, SCRT2, SIX4, SMAD2, SMAD3, SMAD7, SNAI1, SOX10, SOX11, SOX12, SOX17, SOX2, SOX21, SOX3, SOX4, SOX7, SOX8, SOX9, SP1, SP2, SP3, SP4, SP5, SP8, SP9, SPDEF, SPI1, SPIC, SREBF1, SREBF2, STAT1, STAT2, STAT3, STAT4, STAT5A, STAT6, TAL1, TBX1, TBX15, TBX18, TBX19, TBX2, TBX20, TBX21, TBX3, TBX4, TBX5, TBX6, TCF12, TCF21, TCF3, TCF7, TCF7L1, TCF7L2, TEAD1, TEAD3, TEAD4, TERF2, TF, TFAP2A, TFAP2B, TFAP2C, TFAP2E, TFAP4, TFCP2, TFCP2L1, TFDP1, TFEB, TFEC, TGIF1, TGIF2, THAP1, THAP12, THRA, THRB, TLX3, TP53, TP63, TP73, TWIST1, TWIST2, UBP1, USF1, VDR, VEZF1, WT1, XBP1, XPA, ZBTB1, ZBTB17, ZBTB18, ZBTB24, ZBTB26, ZBTB41, ZBTB43, ZBTB5, ZBTB7A, ZBTB7B, ZEB1, ZFP92, ZIC1, ZIC2, ZIC3, ZIC4, ZIC5, ZNF143, ZNF276, ZNF302, ZNF335, ZNF341, ZNF384, ZNF513, ZNF692, ZNF711, ZNF76, ZNF770

Column: mmc3.xlsx-Supplementary_Table_S10-Supplementary_Table_S10_Information_related_to_regulatory_elements_in_the_promoter_regions_of_TGM4_and_F13A1
Genes (508): AHCTF1, ALX3, ALX4, AR, ARID3A, ARID3B, ARID5B, ARNT2, ASCL1, ASCL2, ATF1, ATF2, ATF3, ATF4, ATF6, ATOH1, BACH1, BACH2, BARHL1, BARHL2, BARX1, BARX2, BATF, BATF3, BBX, BCL11A, BCL11B, BCL6, BHLHA15, BNC2, BSX, CBFB, CDX1, CDX2, CEBPA, CEBPB, CEBPD, CEBPG, CPEB1, CREB1, CREB3L1, CREB3L2, CREB5, CTCF, CUX1, CUX2, DMBX1, DMRT1, DMRT2, DMRTA2, E2F1, E2F2, E2F3, E2F4, E2F6, E2F7, E2F8, EBF1, EBF2, EBF3, EGR1, EGR3, EHF, ELF1, ELF2, ELF3, ELF5, ELK3, ELK4, EN1, EN2, EOMES, ERG, ESR1, ESR2, ESRRB, ESRRG, ETS1, ETS2, ETV1, ETV3, ETV4, ETV5, ETV6, ETV7, EVX1, EVX2, FERD3L, FEV, FEZF1, FLI1, FOS, FOSL2, FOXA1, FOXA2, FOXB1, FOXC2, FOXD1, FOXD2, FOXD3, FOXE1, FOXF1, FOXG1, FOXI1, FOXJ1, FOXJ3, FOXK1, FOXK2, FOXL1, FOXL2, FOXM1, FOXO1, FOXO3, FOXO4, FOXO6, FOXP1, FOXP2, FOXQ1, GABPA, GATA2, GATA3, GATA4, GATA5, GATA6, GBX2, GCM1, GCM2, GFI1, GFI1B, GLI1, GLI2, GLI3, GLIS1, GLIS2, GLIS3, GMEB1, GMEB2, GRHL1, GRHL2, GSC, GSC2, GSX1, GSX2, GTF3A, HAND1, HAND2, HBP1, HDX, HESX1, HIC1, HIF1A, HLF, HMX1, HMX2, HNF1A, HNF4A, HNF4G, HOXA1, HOXA13, HOXA9, HOXB13, HOXB7, HOXC10, HOXC11, HOXC13, HOXD11, HOXD13, HOXD8, HSF1, HSF2, HSF4, HSF5, IKZF1, IKZF3, INSM1, IRF1, IRF2, IRF4, IRF5, IRF6, IRF7, IRF8, IRF9, IRX1, IRX2, IRX3, IRX6, ISL1, ISL2, ISX, JDP2, JUN, JUND, KLF10, KLF11, KLF13, KLF15, KLF3, KLF4, KLF5, KLF6, KLF7, KLF8, KLF9, LBX1, LBX2, LCORL, LEF1, LHX3, LHX4, LHX5, LHX6, LHX8, LHX9, LIN28B, LMX1A, LMX1B, MAF, MAFA, MAFB, MAFF, MAFG, MAFK, MAX, MAZ, MECOM, MEF2A, MEF2B, MEF2C, MEF2D, MEIS1, MEIS2, MEOX2, MESP1, MGA, MITF, MSC, MSGN1, MSX1, MSX2, MTF1, MXI1, MYB, MYC, MYCN, MYF5, MYF6, MYNN, MYOD1, MYOG, MYRF, NANOG, NEUROD1, NEUROD2, NEUROG2, NFAT5, NFATC1, NFATC2, NFATC3, NFE2, NFE2L1, NFE2L2, NFIA, NFIB, NFIC, NFIL3, NFIX, NFKB1, NFYB, NHLH1, NHLH2, NKX2-1, NKX2-2, NKX2-3, NKX2-4, NKX2-5, NKX2-6, NKX2-8, NKX3-1, NKX3-2, NR1D1, NR1D2, NR1H3, NR1H4, NR1I3, NR2C1, NR2C2, NR2E1, NR2E3, NR2F1, NR2F2, NR2F6, NR3C1, NR3C2, NR4A1, NR4A2, NR5A2, NR6A1, OLIG2, OLIG3, ONECUT1, ONECUT2, ONECUT3, OSR1, OSR2, OTX1, OTX2, PATZ1, PAX3, PAX5, PAX6, PAX7, PBX1, PBX3, PGR, PHOX2B, PITX1, PITX2, PKNOX1, PKNOX2, PLAG1, PLAGL1, PLAGL2, POU1F1, POU2F1, POU3F1, POU3F2, POU3F3, POU3F4, POU4F1, POU4F2, POU4F3, POU6F2, PPARA, PPARD, PPARG, PRDM1, PRDM15, PRDM16, PRDM4, PRDM5, PRDM6, PROX1, PRRX2, PTF1A, RARA, RARB, RARG, RAX, RBPJ, RBPJL, REL, REST, RFX2, RFX3, RFX4, RFX5, RFX6, RFX7, RORA, RORB, RREB1, RUNX1, RUNX2, RUNX3, RXRA, RXRG, SALL1, SALL3, SALL4, SATB1, SCRT2, SHOX, SIX4, SMAD2, SMAD3, SMAD7, SNAI1, SOX1, SOX10, SOX11, SOX12, SOX13, SOX14, SOX17, SOX18, SOX2, SOX21, SOX3, SOX30, SOX4, SOX6, SOX7, SOX8, SOX9, SP1, SP2, SP3, SP4, SP5, SP8, SP9, SPDEF, SPI1, SPIC, SREBF1, SREBF2, SRF, STAT1, STAT2, STAT3, STAT4, STAT5A, STAT6, TAL1, TBR1, TBX1, TBX15, TBX18, TBX19, TBX2, TBX20, TBX21, TBX3, TBX4, TBX5, TBX6, TCF12, TCF21, TCF3, TCF7, TCF7L1, TCF7L2, TEAD1, TEAD3, TEAD4, TERF2, TF, TFAP2A, TFAP2B, TFAP2C, TFAP2E, TFAP4, TFCP2, TFCP2L1, TFDP1, TFEB, TFEC, TGIF1, TGIF2, THAP1, THAP12, THRA, THRB, TLX3, TP53, TP63, TP73, TRERF1, TRPS1, TWIST1, TWIST2, UBP1, UNCX, USF1, VDR, VENTX, VEZF1, VSX1, VSX2, WT1, XBP1, XPA, YY2, ZBTB1, ZBTB17, ZBTB18, ZBTB20, ZBTB24, ZBTB26, ZBTB32, ZBTB41, ZBTB43, ZBTB49, ZBTB5, ZBTB7A, ZBTB7B, ZEB1, ZFP92, ZIC1, ZIC2, ZIC3, ZIC4, ZIC5, ZNF143, ZNF276, ZNF302, ZNF335, ZNF341, ZNF384, ZNF410, ZNF513, ZNF692, ZNF711, ZNF76, ZNF770, ZNF821, ZZZ3

Column: mmc3.xlsx-Supplementary_Table_S11-Supplementary_Table_S11_Primers_for_qPCR
Genes (12): CCNB2, CCND1, CDK1, CDKN1A, CDKN2B, CYP11A1, CYP19A1, FSHR, GAPDH, PCNA, STAR, TGM4
